Source: Rummagene, which extracts columns of genes from supplementary tables. Genes are given as human symbols even where the study used another organism, and not in the table's order.

Genes (2249): AAAS, AAGAB, AAK1, AAR2, AASDHPPT, ABCA2, ABCA3, ABCC1, ABCC4, ABCD3, ABCE1, ABCF1, ABCF2, ABHD12, ABR, ABRAXAS2, ACAA1, ACACA, ACACB, ACBD3, ACBD5, ACLY, ACOT8, ACOT9, ACSL3, ACSL4, ACTL6A, ACTR1A, ACTR1B, ACTR2, ACVR1B, ACVR2B, ADAM15, ADAM17, ADAM22, ADAR, ADCY9, ADD1, ADD3, ADGRL2, ADNP, ADSL, AFDN, AFF4, AFTPH, AGFG1, AGPAT1, AGPAT3, AGTPBP1, AHCY, AHCYL1, AHCYL2, AHNAK, AHNAK2, AHSA1, AIFM1, AIMP1, AIMP2, AK2, AKAP1, AKAP11, AKAP12, AKAP13, AKAP8, AKAP8L, AKAP9, ALDH18A1, ALDH1A2, ALDH3A2, ALG5, ALG9, ALMS1, ALYREF, AMOT, AMPD2, ANAPC1, ANAPC4, ANAPC5, ANGEL1, ANKHD1, ANKLE2, ANKRD11, ANKRD17, ANKRD26, ANKRD28, ANKRD52, ANO10, ANO6, ANO8, ANXA1, AP2A1, AP2A2, AP2B1, AP2M1, AP3B1, AP3D1, AP3M1, AP3S1, AP4B1, AP4E1, APBB1, APBB2, APC, APLP2, APOB, APOL2, APP, AQR, ARAF, ARCN1, ARF4, ARF5, ARF6, ARFGAP1, ARFGAP2, ARFGAP3, ARFIP1, ARFIP2, ARHGAP1, ARHGAP17, ARHGAP21, ARHGAP35, ARHGDIA, ARHGEF10, ARHGEF18, ARHGEF2, ARHGEF7, ARID1A, ARL1, ARL15, ARL6IP5, ARL6IP6, ARMC8, ARMCX3, ARV1, ASAP3, ASCC1, ASCC2, ASCC3, ASF1B, ASH2L, ASIC1, ASNS, ASPM, ATAD1, ATF6, ATF6B, ATG2A, ATG2B, ATL1, ATL2, ATP13A1, ATP13A3, ATP1A1, ATP1B1, ATP2A2, ATP2B1, ATP5F1A, ATP5F1B, ATP5F1C, ATP6AP1, ATP6AP2, ATP6V0A2, ATP6V0D1, ATP6V1A, ATP6V1B2, ATP6V1F, ATP7A, ATXN10, ATXN2L, AUP1, AURKB, B2M, B9D1, BABAM1, BABAM2, BAG2, BAG6, BARD1, BAX, BCAP29, BCAP31, BCAS2, BCAS3, BCKDHA, BCLAF1, BCOR, BCR, BEND3, BET1, BET1L, BICD1, BICD2, BIRC6, BLM, BLTP3A, BLTP3B, BNIP1, BNIP3L, BOD1L1, BOP1, BORA, BRAT1, BRCA1, BRCA2, BRCC3, BRD4, BRD7, BRI3BP, BRIP1, BRIX1, BRWD1, BSDC1, BSG, BTAF1, BTF3, BTN3A3, BUB1, BUB1B, BUB3, C19orf25, C1QBP, C1orf198, C1orf35, C2CD2L, C6orf47, C9orf72, CACYBP, CAD, CALD1, CAMK2D, CAMLG, CAMSAP1, CAMSAP2, CAMSAP3, CAND1, CANX, CAP1, CAPZA1, CAPZA2, CAPZB, CAV1, CBL, CBX3, CBX4, CC2D1A, CCAR2, CCDC102A, CCDC138, CCDC146, CCDC22, CCDC47, CCDC6, CCDC62, CCNB1, CCNK, CCNT1, CCP110, CCT2, CCT3, CCT4, CCT5, CCT6A, CCT7, CCT8, CD2AP, CD2BP2, CDC123, CDC16, CDC20, CDC23, CDC25C, CDC26, CDC27, CDC37, CDC5L, CDC73, CDCA2, CDCA3, CDIPT, CDK1, CDK12, CDK13, CDK2AP1, CDK5RAP3, CDK9, CDKAL1, CDKN2A, CDR2, CDS1, CDS2, CDV3, CEBPZ, CEMIP2, CENPE, CENPH, CENPM, CEP152, CEP164, CEP170, CEP192, CEP350, CEP43, CEP55, CEP85, CEP85L, CEP95, CEP97, CERS1, CERS2, CERS4, CETN2, CFAP20, CFAP298, CHAMP1, CHCHD3, CHD4, CHERP, CHLSN, CHML, CHMP4B, CHMP5, CHMP7, CHP1, CHPT1, CHRNB3, CHUK, CIAO2B, CIAPIN1, CIP2A, CISD1, CISD2, CKAP2, CKAP4, CKAP5, CKB, CLCC1, CLGN, CLINT1, CLK3, CLMN, CLNS1A, CLPTM1, CLPTM1L, CLTC, CMTR1, CNIH4, CNN2, CNN3, CNNM3, CNOT1, CNOT10, CNOT11, CNOT12, CNOT2, CNOT3, CNOT7, CNOT8, CNOT9, CNP, CNPY3, CNST, COG1, COG3, COL6A5, COMMD4, COMMD8, COPA, COPB1, COPB2, COPE, COPG1, COPG2, COPS2, COPS3, COPS4, COPS5, COPS6, COPS7B, COPS8, COPS9, COPZ1, CORO1C, CORO7, COX6B1, CPAP, CPD, CPSF1, CPSF2, CPSF3, CPSF6, CPVL, CRCP, CREG1, CRYBG3, CSDE1, CSK, CSNK1A1, CSNK2A2, CSNK2B, CSTF1, CSTF2, CSTF3, CSTPP1, CTNNA1, CTNNB1, CTPS1, CTR9, CTTN, CTU2, CUL1, CUL2, CUL3, CUX1, CWC27, CWF19L1, CYB5A, CYB5B, CYB5R3, CYFIP1, CYFIP2, CYLD, CYP51A1, DAG1, DAP3, DAPK3, DARS1, DBNL, DBT, DCAF7, DCD, DCLRE1A, DCP1A, DCP1B, DCTN1, DCTN2, DCTN4, DCUN1D1, DDB1, DDHD1, DDHD2, DDOST, DDRGK1, DDX1, DDX17, DDX18, DDX20, DDX21, DDX23, DDX24, DDX39A, DDX42, DDX46, DDX5, DDX50, DDX52, DDX54, DDX55, DDX56, DDX60L, DEGS1, DENND4B, DENND4C, DENND6A, DEPDC1B, DEPDC7, DEUP1, DGKE, DHCR24, DHCR7, DHRS13, DHRS3, DHRS7, DHRS7B, DHX15, DHX30, DHX35, DHX36, DHX37, DHX38, DHX57, DHX9, DIABLO, DIAPH1, DIAPH3, DIDO1, DKC1, DLAT, DLD, DNAAF10, DNAJA1, DNAJA2, DNAJA3, DNAJB12, DNAJC1, DNAJC10, DNAJC11, DNAJC13, DNAJC14, DNAJC16, DNM1L, DNMBP, DOCK4, DOCK6, DOCK7, DOCK8, DOP1B, DPM1, DPY30, DPYSL2, DPYSL3, DPYSL5, DRG1, DRG2, DSC1, DSG1, DSG2, DSN1, DSP, DST, DVL2, DVL3, DYNC1H1, DYNC1LI1, DYNLL1, DYNLL2, E2F6, EBAG9, EBNA1BP2, ECD, ECE1, ECH1, ECPAS, EDC3, EDC4, EEF1B2, EEF1D, EEF1E1, EEF1G, EEF2, EFHD2, EFTUD2, EHBP1, EHD1, EI24, EIF2AK3, EIF2B1, EIF2S1, EIF2S2, EIF3A, EIF3B, EIF3D, EIF3E, EIF3F, EIF3G, EIF3H, EIF3I, EIF3J, EIF3K, EIF3L, EIF3M, EIF4A1, EIF4B, EIF4E, EIF4E2, EIF4ENIF1, EIF4G1, EIF4G2, EIF4G3, EIF5, EIF6, ELAVL1, ELMOD1, ELOA, ELOB, ELOC, ELOVL2, ELP1, ELP2, ELP3, ELP4, ELP5, ELP6, EMC1, EMC10, EMC2, EMC3, EMC4, EMC6, EMC7, EMC8, EMD, ENAH, ENO1, ENTR1, ENTREP1, ENY2, EP400, EPB41L2, EPB41L3, EPHA2, EPPK1, EPRS1, EPS15, EPS15L1, ERBIN, ERCC6L, ERGIC2, ERGIC3, ERH, ERICH1, ERLEC1, ERLIN1, ERLIN2, ERO1A, ESPL1, ESYT1, ESYT2, ETF1, EXD2, EXD3, EXOC4, EXOSC1, EXOSC10, EXOSC2, EXOSC3, EXOSC4, EXOSC5, EXOSC6, EXOSC7, EXOSC8, EXOSC9, EZR, F5, FAAH, FADS2, FAF2, FAM114A2, FAM117B, FAM193A, FAM234B, FAM50A, FANCI, FARSA, FASN, FAT1, FAU, FBL, FBLL1, FBXO42, FBXW11, FERMT2, FHL1, FIGNL1, FIP1L1, FKBP7, FKBP8, FLII, FLNA, FLNB, FLOT1, FLOT2, FNBP1L, FNDC3A, FNDC3B, FRAS1, FRMD5, FTSJ3, FUNDC2, FURIN, FXR1, FXR2, FZD3, G3BP1, G3BP2, G6PD, GADL1, GAK, GALK1, GANAB, GAPDH, GAPVD1, GART, GATAD2B, GBF1, GCC1, GCN1, GEMIN2, GEMIN4, GEMIN5, GEMIN7, GEN1, GET4, GFPT1, GGA1, GGA2, GGA3, GGCX, GID8, GIGYF2, GINM1, GIT1, GIT2, GJA1, GJC1, GK, GK2, GK5, GLG1, GLO1, GLUL, GMEB2, GNE, GNL2, GNL3, GOLGA1, GOLGA2, GOLGA3, GOLGA4, GOLGA5, GOLGB1, GOPC, GORAB, GORASP2, GOSR1, GOSR2, GPAT4, GPATCH1, GPATCH4, GPATCH8, GPHN, GPR180, GPRIN1, GPS1, GRAMD1A, GRAMD2B, GRID1, GRIPAP1, GRK2, GRN, GRPEL1, GRSF1, GSE1, GSK3B, GSPT1, GSPT2, GTF2F2, GTF2I, GTF3C1, GTF3C2, GTF3C3, GTF3C4, GTF3C5, GTPBP1, GTPBP4, GTSE1, H1-10, H3-3A, H3C15, H4C1, HACD3, HACL2, HADHA, HAGH, HAT1, HAUS1, HAUS2, HAUS3, HAUS4, HAUS5, HAUS6, HAUS7, HAUS8, HAX1, HBS1L, HCFC1, HDAC1, HDAC2, HDAC3, HDLBP, HEATR1, HEATR6, HELLS, HELZ, HEXIM1, HFM1, HGS, HK1, HK2, HLA-A, HLA-C, HLCS, HM13, HMG20B, HMGCR, HMMR, HMOX2, HNRNPA0, HNRNPA2B1, HNRNPA3, HNRNPAB, HNRNPF, HNRNPH1, HNRNPK, HNRNPL, HNRNPM, HNRNPR, HNRNPU, HNRNPUL1, HOOK1, HOOK3, HP1BP3, HPS5, HSBP1, HSD17B10, HSD17B12, HSDL1, HSP90AA1, HSP90AB1, HSP90B1, HSPA4, HSPA4L, HSPA5, HSPA8, HSPA9, HSPD1, HSPE1, HSPH1, HTATSF1, HUWE1, HYOU1, IARS1, IARS2, ICMT, IDI1, IFIT5, IFNGR1, IFT140, IFT172, IFT20, IFT46, IFT74, IGBP1, IGF2BP1, IGF2BP3, IGF2R, IGSF10, IK, IKBIP, IKBKG, ILF2, ILF3, ILKAP, IMMT, IMPDH2, INA, INF2, INTS13, INTS14, INTS4, IPO4, IPO5, IPO7, IPO8, IQCB1, IRAK1, IRS4, ISY1, ISYNA1, ITGA2, ITGA5, ITGA6, ITGAV, ITGB1, ITGB5, ITM2B, ITPR1, ITPR2, ITPR3, ITPRIP, IVNS1ABP, JAG2, JPH1, JPH2, JPT1, JUP, KANK1, KANK2, KARS1, KBTBD6, KBTBD7, KCNQ5, KCTD3, KDM1A, KDM2B, KDM3B, KEAP1, KHDRBS1, KHSRP, KIAA0319L, KIAA1191, KIAA1671, KIDINS220, KIF11, KIF13A, KIF14, KIF16B, KIF20B, KIF22, KIF23, KIF4A, KIF5B, KIFAP3, KIFBP, KLC1, KLC2, KLHDC3, KMT2A, KNL1, KNOP1, KNSTRN, KNTC1, KPNA2, KPNA3, KPNA4, KPNB1, KRR1, KRT18, KRTAP11-1, KTN1, L3MBTL2, LACTB, LAMB4, LAMC1, LAMTOR1, LAMTOR5, LARP1, LARP1B, LARP4, LARP7, LARS1, LAS1L, LASP1, LBR, LCLAT1, LDHA, LDHB, LEMD3, LEPR, LGR4, LIG3, LIMA1, LIMCH1, LIMD1, LIN9, LLPH, LMAN1, LMAN2L, LMF2, LMNA, LMNB1, LMNB2, LNPEP, LPCAT1, LPCAT2, LPCAT4, LPGAT1, LPIN1, LPP, LRBA, LRCH1, LRCH2, LRCH3, LRCH4, LRIG1, LRIG2, LRIG3, LRP2, LRP5, LRP6, LRRC49, LRRC59, LRRC8A, LRRC8C, LRRC8D, LRRC8E, LRRFIP1, LRSAM1, LRWD1, LSG1, LSM12, LSM2, LSM4, LSM6, LSM7, LSM8, LTAP1, LTV1, LUC7L, LUC7L2, LUC7L3, LUZP1, LYAR, LYPLA2, LYSMD3, LZIC, MACF1, MACO1, MACROH2A1, MAD2L1, MADD, MAGED2, MAGT1, MAP1A, MAP1B, MAP3K7, MAP4, MAP4K4, MAP7D1, MAP7D3, MAPRE1, MARCKS, MAST2, MASTL, MAT2A, MATR3, MAVS, MAZ, MB21D2, MBD3, MBOAT2, MBOAT7, MBTPS1, MCAM, MCCC1, MCCC2, MCM10, MCM4, MCM6, MCM7, MCRIP1, MCTP2, MDN1, MED1, MED11, MED12, MED14, MED15, MED18, MED19, MED23, MED24, MED4, MED8, MED9, MEGF8, MELK, MEPCE, MET, MFF, MGA, MGRN1, MGST1, MIA3, MICAL2, MICAL3, MIEF1, MIEF2, MIGA1, MINK1, MIOS, MIS18A, MKI67, MKLN1, MLF2, MLH1, MMGT1, MMS19, MOB4, MON2, MOSPD2, MOV10, MPHOSPH9, MPP1, MRE11, MRPL11, MRPL12, MRPL21, MRPL24, MRPL41, MRPL44, MRPL46, MRPL54, MRPS10, MRPS11, MRPS12, MRPS14, MRPS16, MRPS17, MRPS18B, MRPS18C, MRPS2, MRPS22, MRPS23, MRPS24, MRPS25, MRPS26, MRPS27, MRPS31, MRPS33, MRPS34, MRPS35, MRPS5, MRPS6, MRPS7, MRPS9, MSH2, MSH3, MSH6, MT-ATP6, MTA1, MTA2, MTDH, MTFR1, MTFR1L, MTHFD1, MTMR3, MTR, MTREX, MTRR, MTUS1, MTX2, MVB12A, MXRA7, MYBBP1A, MYBL2, MYCBP2, MYH10, MYH14, MYH9, MYL6, MYO16, MYO19, MYO6, NAB1, NACA, NAMPT, NAP1L1, NAP1L4, NAPA, NASP, NAT10, NBAS, NCAN, NCAPD3, NCAPG, NCAPH, NCK1, NCOA7, NCOR1, NDC1, NDC80, NDRG1, NDRG3, NDUFA10, NDUFA5, NDUFA9, NDUFS1, NDUFS3, NDUFS6, NDUFS8, NDUFV1, NECTIN2, NEDD8, NEFL, NEK1, NEK9, NELFE, NEMP1, NEO1, NETO2, NF1, NFS1, NFXL1, NIFK, NIN, NIP7, NIPBL, NISCH, NKRF, NME1, NME3, NMT1, NOC3L, NOL9, NOM1, NONO, NOP2, NOP56, NOP58, NOSIP, NOTCH2, NPC1, NPM1, NPTN, NR3C1, NRBP1, NRXN1, NSDHL, NSF, NSL1, NSUN2, NUCLEOLIN, NUDC, NUDCD2, NUDCD3, NUDT12, NUDT21, NUDT5, NUFIP2, NUP107, NUP133, NUP153, NUP155, NUP160, NUP188, NUP205, NUP210, NUP214, NUP35, NUP37, NUP42, NUP43, NUP50, NUP54, NUP58, NUP62, NUP85, NUP88, NUP93, NUP98, NUS1, OCIAD1, OCLN, OCRL, OFD1, OGA, OGT, OIP5, ORC2, ORC3, OSBPL10, OSBPL11, OSBPL3, OSBPL6, OSBPL8, OSBPL9, OSTC, P3H4, P4HB, PAAF1, PABPC1, PABPC4, PAF1, PAICS, PAK2, PAK4, PALD1, PALS1, PAM16, PAN2, PAN3, PARD3, PARK7, PARP1, PARP16, PATL1, PC, PCBP1, PCBP2, PCCA, PCCB, PCDH7, PCGF6, PCM1, PCMT1, PCNA, PCNP, PCSK1, PDAP1, PDCD11, PDCD2L, PDCD5, PDCL, PDCL3, PDE3B, PDE4DIP, PDE6A, PDGFRB, PDIA3, PDIA6, PDLIM1, PDLIM5, PDLIM7, PDRG1, PDS5A, PDXDC1, PDZD8, PEDS1, PEG10, PELO, PEPD, PEX1, PEX11B, PEX14, PEX19, PEX3, PEX5, PEX6, PFDN1, PFDN2, PFDN5, PFDN6, PGAM5, PGRMC1, PGRMC2, PHAF1, PHB1, PHB2, PHF5A, PHGDH, PHKA1, PHKA2, PHKB, PI4K2A, PI4KA, PI4KB, PICALM, PIGA, PIGK, PIGN, PIGO, PIGS, PIGT, PIGU, PIH1D1, PIK3C2A, PIK3C3, PIK3R1, PIK3R4, PIKFYVE, PKD2, PKM, PKMYT1, PKN1, PKN2, PKN3, PKP2, PLCB3, PLD6, PLEKHA5, PLEKHG3, PLK1, PLRG1, PLXNA1, PLXNB2, PMF1, PMFBP1, PMS1, PNPLA6, PODXL2, POLA1, POLA2, POLD1, POLDIP3, POLE, POLR1C, POLR2A, POLR2B, POLR2C, POLR2E, POLR2H, POLR2I, POLR2L, POLR3A, POLR3C, POLR3D, POLR3F, POLRMT, POM121, POM121C, PON2, POP1, POP7, POR, PPA1, PPAN, PPHLN1, PPIA, PPIE, PPIH, PPM1F, PPM1G, PPME1, PPP1CA, PPP1CB, PPP1CC, PPP1R10, PPP1R12A, PPP1R15B, PPP2R1A, PPP2R1B, PPP2R2A, PPP2R3A, PPP2R3C, PPP4C, PPP4R1, PPP4R2, PPP4R3A, PPP4R3B, PPP6C, PPP6R1, PPP6R2, PPP6R3, PRAF2, PRDX1, PRDX2, PRDX4, PRDX6, PREB, PRIM2, PRKAA1, PRKAB1, PRKACA, PRKAG1, PRKAR1A, PRKAR2A, PRKCH, PRKCSH, PRKDC, PRMT1, PRMT3, PRMT5, PROSER1, PRPF19, PRPF3, PRPF31, PRPF4, PRPF40A, PRPF6, PRPF8, PRR11, PRR12, PRRC1, PRRC2A, PRRC2B, PRRC2C, PSMA2, PSMA4, PSMB6, PSMC1, PSMC2, PSMC3, PSMC4, PSMC5, PSMC6, PSMD1, PSMD10, PSMD11, PSMD12, PSMD13, PSMD2, PSMD3, PSMD4, PSMD6, PSMD7, PSMD8, PSMD9, PSME3, PSME3IP1, PSMG1, PSPC1, PTBP1, PTCD3, PTDSS1, PTPN1, PTPN13, PTPN2, PTPN23, PUF60, PUM3, PUS1, PWP1, PYCR3, QSER1, RAB11FIP1, RAB11FIP2, RAB11FIP5, RAB13, RAB14, RAB18, RAB21, RAB23, RAB27A, RAB29, RAB34, RAB36, RAB3B, RAB3GAP1, RAB3GAP2, RAB3IP, RAB6A, RAB7A, RAB8A, RABAC1, RABGAP1, RABGAP1L, RABL3, RABL6, RACGAP1, RACK1, RAD50, RAD51C, RAE1, RAF1, RAI14, RALGAPA1, RALGAPB, RAN, RANBP1, RANBP2, RANBP9, RANGAP1, RAPGEF6, RAPH1, RARS1, RASSF5, RBBP4, RBBP5, RBBP6, RBBP7, RBM10, RBM14, RBM15, RBM17, RBM25, RBM28, RBM33, RBM34, RBM39, RBM8A, RBPJ, RBX1, RCN2, RDH10, RDH11, REEP2, REEP4, REEP5, REEP6, RELCH, REPS1, RER1, RETREG1, RETREG2, RETSAT, RFC1, RFLNB, RFT1, RHBDD2, RHBDD3, RHEB, RHOBTB1, RHOBTB3, RHOT2, RIC1, RIF1, RING1, RINT1, RIOK1, RNF121, RNF149, RNF2, RNF214, RNF5, RNFT2, RNPS1, RPA1, RPA2, RPA3, RPAP3, RPL10, RPL10A, RPL11, RPL12, RPL13, RPL14, RPL15, RPL17, RPL18, RPL18A, RPL19, RPL21, RPL22, RPL23, RPL23A, RPL24, RPL26, RPL26L1, RPL27, RPL27A, RPL28, RPL29, RPL3, RPL30, RPL31, RPL32, RPL34, RPL35, RPL35A, RPL36, RPL37A, RPL38, RPL4, RPL5, RPL6, RPL7, RPL7A, RPL7L1, RPL8, RPL9, RPLP1, RPLP2, RPN1, RPN2, RPP30, RPP38, RPP40, RPRD1B, RPRD2, RPS10, RPS11, RPS12, RPS13, RPS14, RPS15, RPS15A, RPS16, RPS17, RPS18, RPS2, RPS20, RPS23, RPS24, RPS25, RPS27, RPS27L, RPS28, RPS29, RPS3, RPS3A, RPS4X, RPS6, RPS6KA5, RPS7, RPS8, RPS9, RRBP1, RRM2, RRP1, RRP12, RRP15, RRP1B, RRP7A, RRS1, RSL1D1, RTCB, RTN1, RTN3, RTN4, RTRAF, RUFY3, RUSF1, RUVBL1, RUVBL2, SACK1B, SACK1D, SACK1H, SACS, SAMD4B, SAMM50, SAR1A, SAR1B, SARAF, SART1, SART3, SATL1, SAV1, SBNO1, SBSN, SCAMP3, SCAP, SCARB1, SCD, SCD5, SCFD1, SCFD2, SCML1, SCRIB, SCYL1, SCYL2, SDCBP, SDF4, SDHA, SEC11A, SEC13, SEC16A, SEC22B, SEC23A, SEC23B, SEC23IP, SEC24A, SEC24B, SEC24C, SEC61A1, SEC61B, SEC62, SEC63, SEH1L, SEL1L, SEMA4C, SEMA6A, SENP1, SENP2, SENP3, SERBP1, SERPINH1, SETD2, SF1, SF3A1, SF3A2, SF3A3, SF3B1, SF3B2, SF3B3, SF3B4, SF3B5, SF3B6, SFPQ, SFT2D3, SGF29, SGPL1, SH3D19, SH3GL1, SH3GLB2, SHCBP1L, SHKBP1, SHMT2, SHPRH, SHROOM3, SHTN1, SIL1, SIN3A, SKA1, SKA2, SKA3, SKIC2, SKIC3, SKIC8, SKP1, SLC12A2, SLC12A7, SLC16A1, SLC1A1, SLC1A3, SLC1A5, SLC25A1, SLC25A10, SLC25A11, SLC25A13, SLC25A3, SLC25A46, SLC25A5, SLC25A6, SLC26A11, SLC26A2, SLC27A2, SLC27A3, SLC27A4, SLC29A1, SLC2A1, SLC30A5, SLC30A6, SLC30A7, SLC33A1, SLC35E1, SLC38A1, SLC38A2, SLC39A10, SLC39A14, SLC39A6, SLC39A7, SLC39A9, SLC3A2, SLC4A1AP, SLC4A2, SLC4A7, SLC6A15, SLC75A1, SLC9A1, SLFN11, SLK, SLMAP, SMAP1, SMARCAL1, SMARCB1, SMARCC1, SMARCC2, SMARCE1, SMC1A, SMC2, SMC3, SMC4, SMCHD1, SMCR8, SMG1, SMG5, SMG7, SMG8, SMG9, SMN1, SMPD2, SMPD4, SNAP29, SNAP47, SNAPIN, SNCA, SND1, SNF8, SNRNP200, SNRNP40, SNRNP70, SNRPA1, SNRPB2, SNRPD1, SNRPD2, SNRPD3, SNRPE, SNRPF, SNU13, SNW1, SNX14, SNX19, SNX6, SNX9, SOAT1, SON, SPAG17, SPAG5, SPAG9, SPART, SPATA2, SPC24, SPC25, SPCS1, SPCS2, SPCS3, SPDL1, SPOUT1, SPTAN1, SPTBN1, SPTLC1, SPTLC2, SQSTM1, SREBF1, SREBF2, SRP14, SRP54, SRP68, SRP72, SRP9, SRPRA, SRPRB, SRRM1, SRRM2, SRSF11, SSB, SSR1, SSR4, SSX2IP, ST7, STAM, STAMBPL1, STAT2, STAT3, STAU1, STBD1, STEAP3, STEEP1, STIM1, STIM2, STING1, STK3, STK4, STOM, STRAP, STRIP1, STRN, STRN3, STRN4, STT3A, STT3B, STX10, STX12, STX17, STX18, STX5, STX6, STX7, STX8, SUB1, SUCLG1, SUCO, SUGP2, SUMO1, SUN1, SUN2, SUPT3H, SURF4, SURF6, SYAP1, SYMPK, SYNCRIP, SYNE1, SYNE2, SYNE3, SYNJ2, SYNRG, SYTL4, SZT2, TAB1, TACC1, TACC2, TACC3, TADA3, TAF10, TAF15, TAF5, TAF5L, TAF6L, TAF7, TAF9B, TAGLN2, TANC1, TANK, TAPT1, TARDBP, TARS1, TBC1D15, TBC1D5, TBCE, TBK1, TBL1XR1, TBL2, TCEAL7, TCF12, TCOF1, TCP1, TDP2, TDRKH, TDRP, TECPR2, TECR, TENM3, TES, TEX2, TEX264, TFCP2, TFDP1, TFIP11, THEM6, THRAP3, TIMM44, TIMM50, TIPRL, TJP1, TJP2, TLCD1, TLE3, TLN1, TMCC1, TMCC3, TMCO1, TMED8, TMEM106C, TMEM109, TMEM115, TMEM131, TMEM131L, TMEM161A, TMEM165, TMEM201, TMEM209, TMEM214, TMEM230, TMEM259, TMEM263, TMEM33, TMEM38B, TMEM39A, TMEM41B, TMEM9, TMEM94, TMF1, TMOD3, TMPO, TMTC2, TMTC3, TMX1, TMX2, TMX3, TNPO1, TNRC6A, TNRC6B, TOMM20, TOMM22, TOMM5, TOP1, TOR1AIP1, TOR1AIP2, TP53, TP53BP2, TP53I11, TPD52L2, TPGS1, TPR, TRAF5, TRAM1, TRAPPC5, TRIM11, TRIM13, TRIM23, TRIM25, TRIM28, TRIM59, TRIM9, TRIP11, TRIP12, TRIP4, TRIP6, TRIR, TRMT1L, TRPM7, TSC1, TSG101, TSN, TSTD2, TTC1, TTC13, TTC17, TTC28, TTC4, TTC9C, TTF2, TTK, TTN, TUBA1C, TUBB, TUBB2B, TUBB4A, TUBB4B, TUBB6, TUBB8, TUBGCP3, TUFM, TUT4, TWF2, TXLNA, TXN, TXNDC5, TXNL1, U2AF2, U2SURP, UACA, UBAP1, UBAP2, UBAP2L, UBE2G2, UBE2I, UBE2J1, UBE2M, UBE2O, UBE4A, UBIAD1, UBL4A, UBR4, UBR5, UBXN4, UBXN8, UFL1, UFSP2, UGGT1, UGT8, UIMC1, UNC45A, UPF1, URI1, USE1, USO1, USP11, USP15, USP19, USP24, USP30, USP33, USP34, USP39, USP5, USP7, USP9X, UTRN, VAC14, VAMP8, VANGL1, VAPA, VAPB, VARS1, VBP1, VCP, VDAC1, VDAC2, VDAC3, VEZT, VIM, VIPAS39, VKORC1, VKORC1L1, VMA12, VMA21, VMA22, VMP1, VPS13A, VPS13B, VPS13C, VPS13D, VPS18, VPS28, VPS33A, VPS37A, VPS37B, VPS45, VRK2, WAPL, WARS1, WASF2, WASF3, WASHC2C, WASHC4, WASHC5, WASL, WDCP, WDFY1, WDHD1, WDR18, WDR20, WDR26, WDR36, WDR41, WDR44, WDR45, WDR5, WDR59, WDR6, WDR62, WDR70, WDR77, WDR82, WDR83, WFS1, WIPI2, WLS, WNK1, WRAP73, WRN, WRNIP1, WWOX, XAB2, XIAP, XPO1, XPO5, XRCC5, XRCC6, XRN1, XRN2, YAF2, YBX1, YBX3, YEATS2, YEATS4, YIF1A, YIF1B, YIPF3, YIPF5, YKT6, YLPM1, YME1L1, YTHDC2, YTHDF1, YTHDF2, YTHDF3, YWHAB, YWHAE, YWHAG, YWHAQ, YWHAZ, ZBTB10, ZBTB33, ZC3H15, ZC3H4, ZC3HAV1, ZCCHC3, ZDHHC3, ZDHHC7, ZFP91, ZFYVE1, ZFYVE16, ZFYVE27, ZGRF1, ZKSCAN4, ZMYM1, ZMYM4, ZNF146, ZNF24, ZNF281, ZNF318, ZNF502, ZNF536, ZNF555, ZNF629, ZNF638, ZNF655, ZNF687, ZNF711, ZNF845, ZW10, ZWINT, ZYX, ZZEF1, ZZZ3
Column: 44318_2025_675_MOESM4_ESM.xlsx-1_NOMBr-FBXO42_iNT_psorted-Unnamed_3

Genes (448): ACLY, ADGRB1, AGER, AHNAK, AHR, AIFM1, AKAP8L, ALDOA, ALG1, ALYREF, AMBRA1, AMPD2, ANG, ANGPTL3, ANKRD12, ANKRD26, ANXA1, AP3D1, APOL2, ARHGAP44, ASPH, ASPM, ATL1, ATP5F1A, ATP5F1B, AUP1, BAG2, BAG3, BAG6, BCLAF1, BICD2, BIRC2, BIRC6, BOD1L1, BRAT1, BUD13, C1QB, CAD, CAGE1, CAV1, CCAR2, CCDC102B, CCDC191, CCDC6, CCT2, CCT3, CCT4, CCT5, CCT6A, CCT7, CCT8, CDC42BPG, CDO1, CENPE, CENPF, CEP192, CEP95, CGNL1, CHP1, CHPF, CKAP5, CLK4, CLNS1A, CMBL, CNTRL, COXFA4, CPD, CPT1A, CYB5R3, CYC1, CYP1B1, DACH2, DDB1, DDX5, DDX54, DNAH1, DNAH8, DNAJA1, DNAJA2, DNAJA3, DNAJB1, DNAJB12, DNAJB6, DOCK3, DOCK5, DSPP, DYNC1H1, E2F7, EEF1D, EEF1G, EEF2, EFTUD2, EIF3B, EIF3G, EIF3I, EIF4B, EIF4G2, ELAVL1, ELOC, ELP1, ELP3, EMD, ENO1, EPRS1, ERH, FAF2, FAR1, FASN, FHL2, FLNA, FRYL, GAPDH, GCC1, GCKR, GDF15, GET3, GET4, GIGYF2, GLUD1, GOLGA3, GOLM1, GPBP1, GRWD1, H4C1, HACD3, HADHA, HAX1, HCFC1, HDX, HECTD1, HGH1, HHEX, HJURP, HMGN2, HNRNPA0, HNRNPA1, HNRNPA2B1, HNRNPH1, HNRNPH3, HNRNPM, HNRNPU, HSD17B12, HSP90AA1, HSP90AB1, HSPA5, HSPA6, HSPA8, HSPA9, HSPB1, HSPB8, HSPD1, HUWE1, IGBP1, ISG15, ITGA1, JAKMIP2, KANK2, KARS1, KCMF1, KCNT1, KDELR2, KIF11, KIF20B, KPNB1, KRT18, LAMP2, LARS1, LDHA, LDHB, LGALS3BP, LMNA, LONP1, LOX, LPCAT4, LRPPRC, MAD2L1, MAGEA1, MAGEC1, MAGED1, MAGED2, MAP1B, MAP7D1, MATR3, MCM7, MLF2, MRPS7, MTCL1, MTCL2, MTPAP, MVP, MYCBP, MYH15, MYH9, MYL6, MYO1C, NACA, NCAPD2, NDUFA9, NEB, NONO, NOP58, NPM1, NQO1, NTF3, OBI1, ODF2, ODF2L, OTUD4, OXR1, P4HA1, P4HB, PABPC1, PABPC4, PALS1, PANX2, PCBP2, PCNX2, PDCD5, PDCL3, PDE4D, PDGFA, PDIA3, PDLIM7, PFDN1, PFDN2, PFDN4, PFDN5, PFDN6, PFN1, PGAM5, PHB2, PHKA1, PHKB, PIM2, PKM, PLBD2, PLEC, PLRG1, PML, PNMA3, PNPLA6, POLR1C, POLR2B, POLRMT, PPIA, PPIE, PPP1R21, PPP2R1A, PPP2R5D, PPP4C, PPP4R1, PPP4R2, PPP4R3A, PPP4R3B, PPP4R4, PRDX1, PRKAR1A, PRKDC, PRMT5, PRPF19, PRPF31, PRPF8, PRPSAP1, PRPSAP2, PRSS3, PSMA2, PSMC1, PSMC2, PSMC4, PSMC5, PSMD1, PSMD11, PSMD12, PSMD13, PSMD2, PSMD3, PSME4, PTBP1, PTPA, QPCTL, RACK1, RB1CC1, RBM10, RBM14, RBM39, RCN2, RICTOR, RMP64, RNF214, RPAP1, RPL10A, RPL11, RPL13, RPL14, RPL15, RPL17, RPL18, RPL18A, RPL21, RPL23, RPL27A, RPL28, RPL29, RPL3, RPL34, RPL35, RPL35A, RPL37A, RPL38, RPL4, RPL5, RPL6, RPL7, RPL7A, RPL8, RPL9, RPLP1, RPLP2, RPS10, RPS11, RPS13, RPS14, RPS15, RPS15A, RPS16, RPS17, RPS18, RPS19, RPS2, RPS20, RPS23, RPS24, RPS25, RPS26, RPS27, RPS3, RPS3A, RPS5, RPS7, RPS8, RPS9, RPSA, RTN4, RUFY2, RUSC2, RUVBL1, RUVBL2, RYR3, S100A9, SCAPER, SCD, SDF4, SEC61A1, SEC61B, SERPINA1, SERPINA3, SERPINH1, SF3B2, SF3B3, SIPA1L2, SKP1, SLC16A3, SLC25A3, SLC25A5, SLC35E1, SLC3A2, SLC4A3, SLC7A11, SLC7A5, SLCO1A2, SMC4, SNRNP200, SNRPD1, SNRPD2, SNRPD3, SPATA16, SPIN1, SPINDOC, SPTAN1, SPTBN1, SQSTM1, SRP14, SRP72, STK38, STK38L, SUGP2, SUN2, SURF4, SYNE1, TAF6L, TAGLN, TAGLN2, TAOK1, TARBP2, TARDBP, TBC1D2, TCP1, TET2, TF, TGFBI, THRAP3, TIAM1, TIMM50, TIPRL, TKT, TMEM33, TMOD3, TMX3, TNS3, TOP3A, TRABD, TRAM1, TRIM21, TRIM28, TRIM34, TRIP13, TSGA10, TSNAXIP1, TUBAL3, TUBB, TUBB3, TUBB4A, TUBB4B, TUBB6, TUBB8, TXN, TXNDC12, UBL4A, UBR4, UBR5, USP11, USPL1, VBP1, VCP, VDAC1, VIM, VPS13C, WDR77, XPO1, XRCC6, YTHDF2, YWHAE, YWHAZ, ZBBX, ZFHX4, ZNF146, ZNF281, ZSWIM8
Column: 44318_2025_675_MOESM6_ESM.xlsx-DA_E605_PerS1_M1_10_MQ-noMBR_MR-Unnamed_3

Paper: PMC12909836
